Paper: PMC7191531
Gene lists read by software from the paper's tables and supplementary files (Rummagene). Names were converted to human gene symbols, whatever the organism studied; row order is not kept.

Column: fchem-08-00296.nxml--Gene_name
Caption: a total of 69 different targets. BAs of all built models are presented in **Table 3**  Mean BAs of models (mean per condition)Target/DescriptorHPGDALOX15ABCB1BRCA1CYP1A2CYP2C19CYP2C9CYP3A4POLBPOLHPOLIPOLKFEN1GLSGFERHSD17B10JAK2MDM2PIP4K2APLA2G7PLK1STK33USP1YES1BAZ2BCBX1KDM4AKDM4EMPHOSPH8PRMT1SIRT5SMN2KCNH2HTR1ACHRM1CHRM4CHRM5DRD1DRD2DRD3NPSR1OPRK1TSHRTNFRSF10BHSP90AA1HSPB1IL1BTUBBARJUNMITFNFKB1NR3C1NR5A1TP53VDRABHD5SLC6A3ATXN2ATAD5EPAS1GMNNMLLT3MYCNFE2L2NOD1NOD2RAD52TARDBP
Genes (68): ABCB1 ABHD5 ALOX15 AR ATAD5 ATXN2 BAZ2B BRCA1 CBX1 CHRM1 CHRM4 CHRM5 CYP1A2 CYP2C19 CYP2C9 CYP3A4 DRD1 DRD2 DRD3 EPAS1 FEN1 GFER GLS GMNN HPGD HSD17B10 HSP90AA1 HSPB1 HTR1A IL1B JAK2 JUN KCNH2 KDM4A KDM4E MITF MLLT3 MPHOSPH8 MYC NFE2L2 NFKB1 NOD1 NOD2 NPSR1 NR3C1 NR5A1 OPRK1 PIP4K2A PLA2G7 PLK1 POLB POLH POLI POLK PRMT1 RAD52 SIRT5 SLC6A3 SMN2 STK33 TARDBP TNFRSF10B TP53 TSHR TUBB USP1 VDR YES1

Column: fchem-08-00296.nxml--Cell_line
Genes (69): ABCB1 ABHD5 ALOX15 AR ATAD5 ATXN2 BAZ2B BRCA1 CBX1 CHRM1 CHRM4 CHRM5 CYP1A2 CYP2C19 CYP2C9 CYP3A4 DRD1 DRD2 DRD3 EPAS1 FEN1 GFER GLS GMNN HPGD HSD17B10 HSP90AA1 HSPB1 HTR1A IL1B JAK2 JUN KCNH2 KDM4A KDM4E MDM2 MITF MLLT3 MPHOSPH8 MYC NFE2L2 NFKB1 NOD1 NOD2 NPSR1 NR3C1 NR5A1 OPRK1 PIP4K2A PLA2G7 PLK1 POLB POLH POLI POLK PRMT1 RAD52 SIRT5 SLC6A3 SMN2 STK33 TARDBP TNFRSF10B TP53 TSHR TUBB USP1 VDR YES1

Column: Table_1.DOCX-0-Cell_line
Caption: tend to be similar across all cell lines used in this work (highlighted in **Supplementary Figure 1**)  Click here for additional data file
Genes (32): ABCB1 ALOX15 BAZ2B BRCA1 CBX1 CYP1A2 CYP2C19 CYP2C9 CYP3A4 FEN1 GFER GLS HPGD HSD17B10 JAK2 KDM4A KDM4E MDM2 MPHOSPH8 PIP4K2A PLA2G7 PLK1 POLB POLH POLI POLK PRMT1 SIRT5 SMN2 STK33 USP1 YES1

Column: Table_1.DOCX-1-Cell_line
Caption: tend to be similar across all cell lines used in this work (highlighted in **Supplementary Figure 1**)  Click here for additional data file
Genes (37): ABHD5 AR ATAD5 ATXN2 CHRM1 CHRM4 CHRM5 DRD1 DRD2 DRD3 EPAS1 GMNN HSP90AA1 HSPB1 HTR1A IL1B JUN KCNH2 MITF MLLT3 MYC NFE2L2 NFKB1 NOD1 NOD2 NPSR1 NR3C1 NR5A1 OPRK1 RAD52 SLC6A3 TARDBP TNFRSF10B TP53 TSHR TUBB VDR
